Paper: PMC13780249
Source: Rummagene, which extracts columns of genes from supplementary tables. Genes are given as human symbols even where the study used another organism, and not in the table's order.

Column: v1.xml-Table_1-Gene_s_Involved
Genes (6): ATRX, BAP1, CASP10, CDKN2A, CTNNB1, GNAS
